Paper: PMC10978267
Source: Rummagene, which extracts columns of genes from supplementary tables. Genes are given as human symbols even where the study used another organism, and not in the table's order.

Column: v319.xml-Table_1-Protein_ID
Genes (20): NPC2, HSP90AB1, FBLN2, ITIH2, LOXL3, CST3, COL13A1, ECM2, HAPLN1, FSTL1, LAMA5, ITGAV, LAMA2, ITGBL1, LAMC2, LTBP1, HSPB6, LGALS3BP, CTSB, MMP1
